Paper: PMC11707611
Source: Rummagene, which extracts columns of genes from supplementary tables. Genes are given as human symbols even where the study used another organism, and not in the table's order.

Column: v1.xml-Table_1-Chemokines
Genes (9): CCL19 CCL21 CXCL12 CXCL8 CCL3 CX3CL1 CCL7 CCL5 CCL2

Column: v1.xml-Table_1-Binding_receptors
Genes (5): CCR2 CCR5 CXCR2 CCR7 CX3CR1
